Paper: PMC5364181
Gene lists read by software from the paper's tables and supplementary files (Rummagene). Names were converted to human gene symbols, whatever the organism studied; row order is not kept.

Column: DataSheet1.XLSX-Sheet1-Unnamed_1; DataSheet1.XLSX-Sheet1-Unnamed_12; DataSheet1.XLSX-Sheet1-Unnamed_14
Caption: elevated in Prdx6KD THP-1 cells, as compared with those of Ctrl THP-1 cells (Table **S1**)  Click here for additional data file
Genes (79): ADORA1 AGER AGT BAX BCL2 BCL2L1 BCL3 BIRC2 CCL15 CCL2 CCL3 CCL5 CCND1 CD209 CD44 CD69 CD74 CD80 CD83 CFLAR CHUK CR2 CXCL8 F3 G6PD GADD45B GSTP1 HMOX1 ICAM1 IER3 IKBKB IKBKG IL10 IL1A IL1B IL1RN IL2RA IRF1 IRF2 IRF4 IRF7 JUNB LGALS3 LTA LTB MUC2 MYC NFKB1 NFKB2 NFKBIA NFKBIB NFKBIE NQO1 NR4A2 PIM1 PLA2G4A PLAU PTAFR PTGS2 REL RELA RELB S100A6 SLC2A5 SOD2 STAT5A TAP1 TNC TNF TNFAIP3 TNFRSF21 TNFRSF9 TP53 TPMT TRAF1 TRAF2 VCAM1 VIM WT1
